Paper: PMC5043525 (part 4 of 4)
Gene lists read by software from the paper's tables and supplementary files (Rummagene). Names were converted to human gene symbols, whatever the organism studied; row order is not kept.

Column: 13059_2016_1062_MOESM7_ESM.xlsx-Pluripotent_Stem_Cells-Gene
Genes (470): AASS, ABCD4, ABCG2, ABHD12B, ACTN1, ACVR2B, ADA2, ADAM23, ADAMTS19, ADD2, AEN, AFP, AGO1, AHSG, AIRE, AJAP1, AKAP1, AKAP12, ALB, ALPG, ALPL, AMT, APOA1, APOA2, APOB, APOC1, APOE, APOH, AQR, ARFGEF1, ARHGAP33, ARHGEF10, ARID3B, ARPP19, ARSL, ASH2L, ATCAY, ATG14, ATP12A, BAMBI, BBS9, BCAT1, BEX1, BEX4, BMPR1A, BNC2, BRDT, C2CD5, CA14, CACHD1, CACNA2D2, CACNA2D3, CALB1, CAMKV, CAPRIN2, CBFA2T2, CBR3, CCDC172, CCL26, CCNF, CD9, CDA, CDC14B, CDH1, CDH3, CECR2, CER1, CFAP95, CFC1, CGNL1, CHEK2, CHST4, CLDN6, CLDN7, CNMD, CNNM3, CNTNAP2, COL9A3, COPS7A, CPEB1, CPVL, CREBL2, CRIP3, CRIPTO, CRMP1, CTBP2, CTSV, CUBN, CXADR, CYP26A1, CYP2S1, DACT1, DAZL, DCLK1, DCPH1, DCT, DDX25, DDX3Y, DDX43, DHX16, DIAPH2, DLG3, DLK1, DMRT1, DND1, DNMT3A, DNMT3B, DNMT3L, DOCK6, DPF1, DPPA2, DPPA3, DPPA4, DPPA5, DRAXIN, DUSP9, EGLN3, EIF4B, EIF4EBP2, ELFN1, EMG1, ENO2, ENPP1, EOMES, EPCAM, EPHA1, EPHB4, EPOP, ERVH48-1, ERVW-1, ESRP1, ETV1, ETV4, F11R, F2RL1, FAM124A, FAM124B, FAM162B, FAM222B, FBXO15, FGD1, FGF13, FGF19, FGF4, FGFR1, FGFR3, FKBP1B, FKBP4, FLNB, FMR1NB, FNBP1L, FOXA3, FOXD3, FOXH1, FOXN3, FRAT2, FST, FXR1, FZD5, GABARAPL1, GABRA5, GABRB3, GAL, GALNT17, GARIN1B, GBX2, GDF3, GFPT2, GIP, GLDC, GLI1, GLI2, GLIPR1L1, GLUD1, GNA14, GNPDA1, GPC2, GPC3, GPR19, GPRASP3, GPRC5B, GPX2, GRB7, GUCA1A, HAS2, HBZ, HELLS, HESX1, HIC2, HUS1, HYAL4, IFFO1, IFITM1, IFITM3, IGF2BP1, IGF2BP2, IGFBP1, IGSF1, IL17RD, INA, INPP5F, ITIH2, JADE1, JARID2, KAT7, KCNG3, KCNV2, KDM5B, KDM7A, KIT, KIZ, KLF4, KLKB1, KLRG2, KRTAP4-5, L1TD1, LAMA1, LAMC1, LDB2, LDLRAP1, LEFTY1, LEFTY2, LHFPL4, LIM2, LIN28A, LIN28B, LMBR1L, LOXL2, LPAR2, LRAT, LRIG2, LRP4, LUZP4, MAGEL2, MAGOHB, MAN1C1, MAP4K3, MAPK7, MBD2, MDN1, MIER2, MIIP, MINDY2, MIS18A, MKRN1, MLANA, MMS19, MN1, MRPL15, MRS2, MSH2, MTF2, MTMR7, MTMR9, MUTYH, MYBL2, MYCN, MYOZ3, NALF2, NAP1L3, NDN, NDUFAB1, NECAP1, NEK3, NFE2L3, NID2, NLGN4X, NLGN4Y, NLRP2, NMRK2, NODAL, NOP2, NPTX2, NR0B1, NR5A2, NR6A1, NSMAF, NTS, NUDT10, NUDT11, NUDT15, OARD1, OAZ2, OLAH, OLFML3, OR7E24, ORC1, OTX2, PAIP2B, PALB2, PALD1, PCSK9, PDPN, PDZD4, PEG3, PEX5, PHC1, PHKA1, PHLDA2, PHLDA3, PIM1, PIM2, PIPOX, PITPNC1, PLA2G10, PLAC9, PLBD1, PLEKHA5, PLP1, PMEL, PMF1, PODXL, POLR3G, POU2F1, POU3F1, POU5F1, POU5F1B, POU6F1, PPM1H, PPM1N, PPP2R2A, PRDM14, PRDM5, PRODH, PSORS1C2, PTCH1, PTPN12, PTPRZ1, RAB15, RAB3B, RBMXL2, RBPJ, RBPMS, RBPMS2, RCOR2, RESF1, REST, RHOT2, RHOXF2B, RND2, RNF175, RNF24, RNF44, RPAP1, RPL21, RPRM, RRP9, S100A10, S100PBP, SALL2, SALL3, SALL4, SCGB3A2, SCNN1A, SEMA4C, SEMA6A, SEPHS1, SERPINB9, SERPIND1, SFRP2, SGK1, SHPK, SHROOM2, SIN3A, SINHCAF, SIRT1, SLC25A16, SLC2A3, SLC4A8, SLC7A3, SLC7A7, SLCO1A2, SLCO4C1, SLIRP, SMAGP, SMARCD1, SNRPN, SOHLH2, SOX13, SOX15, SOX2, SOX3, SP5, SPANXC, SPATA6, SPINT1, SPP1, SPRY4, SPTSSB, STARD8, STX3, SYCE2, SYT6, TAS2R60, TBXT, TCEA1, TCF15, TCF7L1, TCL1A, TCL1B, TCOF1, TDRD12, TDRP, TEAD4, TENT5B, TERF1, TET1, TF, TFAP2C, TFCP2L1, TGIF1, TIMP4, TMEFF1, TMEM132B, TMEM158, TMEM88, TMT1A, TNNT1, TOMM40, TOMM7, TPTE, TRIM24, TRIM28, TRIML2, TRIP10, TSPAN18, TUBB2B, TULP3, TYRO3, UBAP2, UBN2, UGP2, ULK1, UNC5D, UNG, UPP1, USP28, USP44, USP6, UTF1, VASH2, VAT1, VAT1L, VENTX, VRTN, VSIG10, WBP11, WDHD1, WDR45B, WNT2B, ZBTB3, ZBTB39, ZC3HC1, ZFP42, ZFP57, ZIC3, ZNF208, ZNF273, ZNF423, ZNF483, ZNF492, ZNF532, ZNF560, ZNF589, ZNF649, ZNF665, ZNF682, ZNF93, ZP3, ZSCAN10

Column: 13059_2016_1062_MOESM7_ESM.xlsx-Podocytes-Gene
Genes (495): A2M, AAR2, ACSL5, ACTG1, ACTR3, AGFG1, AHNAK, AIF1, AKIP1, AMIGO2, ANXA1, ANXA2, AOPEP, AP1S2, APMAP, APOL3, ARAP2, ARF1, ARHGAP19, ARHGAP29, ARHGDIB, ARHGEF10, ARHGEF18, ARHGEF3, ARHGEF40, ARID4B, ARL3, ARMCX1, ARPC5, ASNS, ATP2B4, ATP9A, AXL, B3GALT4, BNIP2, BST2, BTBD1, BTBD3, BTC, BTN2A1, C12orf43, C14orf132, C1GALT1C1, C1S, C1orf216, CA10, CALM2, CAND2, CAP1, CAPN2, CASC3, CASP3, CAST, CBLB, CBX7, CBY1, CCDC85B, CCDC91, CCN2, CCND3, CD200, CD47, CD81, CD9, CDC42EP2, CDC42EP3, CFAP20, CHD7, CHI3L1, CHMP3, CHST12, CHSY1, CHTOP, CLDN5, CLIC2, CLIC5, CLIP3, CLTA, COL4A3, COL4A5, COMMD3, CORO2B, CR1, CRELD2, CRIM1, CRLF3, CSNK1A1, CSRP1, CSTPP1, CTDSPL, CTNNA1, CTNNBIP1, CTNND1, CTSO, CYB5R2, CYFIP1, DAAM2, DACH1, DAG1, DBNDD2, DCN, DCTD, DDN, DDX39B, DDX47, DDX50, DENND2B, DENND5A, DGUOK, DOCK4, DPP6, DPY19L1, DPYSL3, DSE, DUSP14, DUSP22, EFHC1, EFNB2, EHD3, EHD4, ELF1, ELMO2, EMC8, EMP3, ENOX2, ENSA, EPB41L5, ETHE1, ETS2, EVL, EZH1, F2R, F3, F5, FAM13B, FAM20B, FAT1, FBXL7, FCHSD2, FERMT2, FEZ1, FEZ2, FGF1, FHL1, FIG4, FLI1, FLNA, FLRT2, FNBP1, FNTA, FRY, FSCN1, FSTL1, FZD2, GAB2, GALC, GARRE1, GAS1, GIMAP4, GIMAP5, GIMAP6, GJA1, GLUL, GMDS, GNAI3, GNG11, GNPTAB, GOLGA7, GPRC5A, GRK5, GSTA4, GTF2A2, GTF2E1, GTPBP4, GYG1, H1-10, H2AJ, H2BC12, H3-3B, HCLS1, HDAC4, HEBP1, HECA, HIVEP2, HK1, HLA-B, HLA-C, HLA-F, HMCES, HMGN1, HNRNPA0, HOXA1, HPS5, HS3ST3A1, HSPA12A, HTRA1, ICAM2, ICE2, IER5, IFI16, IFITM2, IFNGR1, IFT52, IGFBP5, IKBKB, INPP1, IQGAP1, IQSEC1, IRAK4, ITGA3, ITGAV, ITGB5, ITIH5, JAK2, KANK2, KAT6A, KCTD2, KDR, KLC1, KLHL9, KLK6, KLK7, KXD1, LARGE1, LCMT1, LDB2, LGALS1, LGALS8, LHFPL6, LIMK2, LIPA, LOXL1, LRRC2, LRRC42, MACF1, MAGED2, MAGEL2, MAGI2, MAP4, MAPRE1, MAPRE2, MCM6, MCUB, MDFIC, MEAK7, MED27, MEGF9, MEIS2, METTL3, MFSD6, MGAT1, MSN, MTCH1, MTHFD2, MXRA8, MYCBP, MYH9, MYL9, MYLK, MYO1B, MYO1D, MYO1E, MYOF, MYOZ1, N4BP2L1, N4BP2L2, NCSTN, NDN, NDNF, NEBL, NECAP2, NECTIN2, NES, NFASC, NFIC, NLK, NOTCH2, NPHP4, NPHS1, NPHS2, NPR1, NRDC, NRIP2, NSF, NSMAF, NXF1, NXN, OBI1, ODC1, OGFRL1, OLFML2A, OSTF1, P3H2, PALLD, PAM, PAPSS1, PARVA, PCOLCE2, PDGFRB, PDLIM2, PDPN, PEA15, PECAM1, PELO, PHF11, PHF21A, PHLDB1, PHYHIP, PIAS3, PIGC, PIK3IP1, PIN1, PITPNA, PJA1, PLA2R1, PLAT, PLBD1, PLCE1, PLEKHO1, PLP2, PLPP1, PLSCR3, PLXND1, PMEPA1, PNMA1, PODXL, POFUT1, POLR2G, PON2, PPFIA4, PPP1R8, PPP2R5C, PPP4R1, PRDM4, PRKAR2B, PRKCH, PRPF3, PSD3, PSEN2, PSMB8, PSMB9, PSMD13, PSME1, PSME3IP1, PSMF1, PTBP3, PTGDS, PTGER4, PTPN21, PTPRA, PTPRN2, PTPRO, PTTG1IP, QKI, QTMAN, RAB31, RABGAP1L, RAC1, RAMP3, RASGRP3, RBBP7, RBM5, RECK, RFC1, RGS10, RHOA, RIPOR1, RND1, RNF220, RNF34, RNF38, ROBO1, RPS6KA2, RRAS, RTF1, RTF2, SAE1, SEC14L1, SEMA3G, SEPTIN11, SERPINB1, SERPINB9, SGCE, SHQ1, SIRPA, SLA, SLC24A3, SLC27A3, SLC48A1, SMAD6, SMARCE1, SNCA, SNRPB, SPARC, SPOCK1, SPOCK2, SQOR, SRGAP2, SRSF4, SSBP2, ST3GAL6, STMN1, STON1, STX18, STX2, STXBP1, SUCO, SUGP1, SULF1, SUSD6, SYNE3, TACC2, TAF7, TAP1, TASOR2, TASP1, TATDN2, TBC1D2B, TBCB, TBCC, TBXAS1, TCEAL2, TCF21, TENT4A, TFE3, TGFBR2, THSD7A, TIMP1, TIMP3, TINF2, TJP1, TLR3, TM4SF1, TMED9, TMEM109, TMEM185B, TMEM45A, TMEM50A, TMEM87A, TNKS, TNNI1, TNNT2, TNS2, TNS3, TP53BP2, TPBG, TPPP3, TRA2B, TRAF5, TRAFD1, TRAK2, TRAM2, TRAPPC4, TRIB2, TRIM68, TRMO, TSC22D1, TSPAN15, TSPYL5, TUBA1B, TUBB6, TYRO3, UBE2D2, UBE2L6, UFD1, UGGT2, UIMC1, UPF2, USP16, USP22, UVRAG, VAMP5, VEGFA, VIM, VPS26A, VPS37C, VPS72, WDR1, WFS1, WT1, WWC3, YPEL5, YWHAH, YWHAZ, YY1AP1, ZDHHC6, ZMYM6, ZNF16, ZNF185, ZNF22, ZNF423, ZNF45, ZNF7, ZNF804A, ZNHIT6

Column: 13059_2016_1062_MOESM7_ESM.xlsx-Schwann_Cells-Gene
Genes (448): ABCA6, ABCA8, ACSBG2, ADAM11, ADAM20, ADAM23, ADCYAP1, ADGRB3, AHNAK, AHR, AKAP12, ALLC, AMHR2, AMIGO3, ANGPTL7, ANK3, ANKRD28, ANKS1A, ANO5, ANXA2, AP1S2, APOD, ARHGAP15, ARHGAP19, ARHGEF10, ARHGEF26, ARHGEF40, ARHGEF7, ARPC1A, ARSK, ART3, ASPA, ASTN2, ATF6B, ATP1A2, ATP1B3, B4GALNT1, BCL2, BIN3, BNC2, BZW2, CAB39L, CADM1, CADM3, CADM4, CALCA, CALCB, CAPN5, CASKIN2, CASQ2, CAVIN3, CBFB, CCDC149, CCDC163, CCDC172, CCDC30, CCL11, CCL16, CCSER2, CD226, CDC42, CDC42SE1, CDC50A, CDH19, CDH7, CDKN1A, CEP85, CETN1, CFAP157, CFL2, CHD4, CHL1, CHP2, CLDN19, CLIC4, CLVS1, CMTM5, CNP, CNTF, COL14A1, COL15A1, COL18A1, COL1A1, COL1A2, COL27A1, COL3A1, COL4A1, COL4A2, COL5A2, COL5A3, COL8A1, COL9A3, COPZ2, CPEB1, CPNE6, CRISPLD2, CRYAB, CTNNAL1, CUEDC2, CYP7B1, DAG1, DCLK3, DCTN2, DDHD1, DHH, DIP2B, DLGAP4, DMD, DNER, DOCK7, DOCK9, DOK6, DRP2, DTWD2, DUSP16, EBF2, EDA, EDNRB, EEIG1, EGFL8, EGR2, EHBP1, ELMOD2, ELOVL1, EMID1, EMILIN3, EMP2, ENOPH1, ENTPD2, EPB41L4B, EPHA5, EPS8L3, ERBB3, EVI5, EXOSC10, EXTL1, EZR, FAM124B, FGF13, FGF16, FGFBP2, FGFBP3, FIGN, FLRT1, FNTA, FOXD1, FOXD3, FOXN2, FOXS1, FRMD3, FRMD8, FRMPD1, FSCN3, FUT8, FXR2, FXYD1, GABRB2, GAL3ST1, GALNT17, GAS2L3, GAS7, GATM, GFRA1, GFRA3, GIT1, GJA8, GLDN, GLI1, GNG2, GOLGA7B, GPC3, GPM6B, GPR155, GPR37L1, GRIK2, HCN1, HNRNPUL2, HSPA12A, HSPB2, HSPG2, IGFBP4, IGFBP6, IL16, IL17B, IL1RAPL2, INSC, ISL2, ITGA10, ITGA6, ITGA7, ITGB4, ITGB8, ITIH5, ITPK1, ITPR3, ITPRID2, JAM3, KANK4, KCNA1, KCNA2, KCNK12, KCNMB4, KCNS1, KCTD11, KCTD4, KIF16B, KIF19, KIF21A, KIF3C, KLHL26, KLHL29, KRAS, KRT82, L1CAM, LAMA2, LAMA4, LAMB1, LAMC1, LCE1E, LGALS1, LGI1, LGI4, LHFPL4, LIMCH1, LIMS2, LMTK1, LPAR1, LPL, LRFN5, LRRTM4, LUM, MAGEE1, MAL, MAP1A, MAP3K11, MAP3K4, MAP4, MAP7D2, MAPK3, MAPK8IP1, MATN2, MBP, MC2R, MCAM, MEFV, MEGF9, MEOX2, MIA, MICAL1, MICALL2, MLIP, MMD2, MMP15, MRAS, MYO9A, MYOT, NCAM1, NDFIP2, NDRG1, NEFH, NEFL, NEFM, NEK1, NES, NGFR, NID1, NID2, NKAIN2, NLGN3, NLGN4X, NPR2, NR2F1, NR2F2, NR4A1, NR4A2, NRCAM, NRIP2, NRXN1, NRXN3, NTRK1, NTRK3, NUDT3, OGN, OLFML2A, OLFML2B, ONECUT2, OR1A1, OR4D2, OR51B2, OSBPL5, OSTF1, OTUD7B, OXCT2, PCBP3, PCBP4, PCSK2, PDGFRL, PDRG1, PELI2, PGLYRP4, PHLDA3, PHLDB2, PI16, PIRT, PITHD1, PKDCC, PLAT, PLEKHA4, PLEKHA7, PLLP, PLP1, PLSCR4, PLXNB3, PLXND1, PMP2, PMP22, POLA1, POU3F1, PPEF1, PPM1F, PPP1R1C, PPP2R2B, PPT2, PRIMA1, PRKCA, PROS1, PRPH, PRRG3, PRSS12, PRSS53, PRX, PTCH2, PTPRE, PTPRZ1, QKI, QRICH1, RAB20, RAB33B, RAB3C, RAB5C, RAP1A, RARB, RARRES2, RBM43, RBMS3, RDH12, RDH5, RELN, RETREG1, RHBDF1, RHPN1, RIMKLB, RNF103, RNF5, RPUSD3, RTKN, RXRG, S100B, SACK1F, SAT1, SBF2, SBSPON, SCCPDH, SCN10A, SCN11A, SCN7A, SCUBE3, SECISBP2L, SEMA3B, SEMA7A, SERPINB8, SERPIND1, SERPINE2, SERPING1, SFRP4, SFRP5, SFT2D1, SH3D19, SH3GL3, SH3PXD2A, SHC4, SHROOM3, SLC22A23, SLC25A48, SLC34A3, SLC35B2, SLC35F1, SLC35F6, SLITRK5, SMCO3, SMTN, SNCG, SORBS1, SORBS2, SORCS1, SOX10, SPACDR, SPATA6, SPINT3, SPMIP5, SPRR4, SPTBN1, SPTBN5, SRGAP2, ST6GALNAC2, STARD13, STK10, STX6, SUSD2, SV2C, TAFA5, TAX1BP3, TBC1D19, TEC, TFAP4, THBS2, THSD7A, TIPE1, TM6SF2, TM7SF3, TMEM134, TMEM245, TMOD2, TMPRSS5, TSC22D4, TSPAN11, TUBA1B, TUBA1C, TUBB2B, UGT8, VAT1L, VGLL3, VGLL4, VIM, VIP, VIT, VWA1, WFDC6, WNT6, YIPF1, ZCCHC24, ZKSCAN3, ZKSCAN7, ZNF219, ZNF276, ZNF536, ZNF582, ZNF843

Column: 13059_2016_1062_MOESM7_ESM.xlsx-Serotonergic_Neurons-Gene
Genes (465): ABCC8, ACACA, ADRA1A, ADRA1B, ADRA1D, ADRB2, AIFM2, AK4, AKAP6, ALDH1A2, AMBN, AMIGO2, ANXA2, AOX1, AQP3, ARHGAP24, ARHGAP36, ARHGEF35, ARHGEF5, ARMCX2, ARRDC3, ASPG, BAIAP3, BARX2, BBOX1, BEND5, BHLHE22, BID, BMP8B, BNC2, BTBD10, BUB3, C16orf82, C1QL4, C1QTNF7, C22orf42, C2orf66, C2orf80, C4A, CA10, CACNA2D1, CACNB1, CACNG3, CADPS2, CALB1, CALCR, CAMK1G, CASD1, CASK, CBLN4, CD47, CD99, CDH7, CDH8, CDKN3, CDS2, CDYL2, CELF6, CEP41, CFAP119, CFAP58, CHGB, CHODL, CHRM2, CHST11, CITED1, CLCA2, CLCN3, CLCN6, CLEC1B, CLIP3, CNPY1, CNTN1, CNTNAP5, COL5A2, CP, CPA2, CPNE7, CPS1, CRHBP, CRISPLD1, CRTAC1, CRYBA2, CSMD1, CSNK1G3, CYP26B1, CYP51A1, CYYR1, DACH1, DAO, DBI, DCAF13, DDC, DDIT4L, DEFA6, DHCR7, DHRS2, DIRAS2, DIRAS3, DLK1, DNAH7, DNAJC12, DNTTIP2, DTX4, DYNC1I1, DYNLT3, EBF2, ECRG4, EEF1E1, EN1, EPHA5, EPS8L1, EREG, ERICH3, EXO1, F13A1, FAM133A, FAM174B, FAM241A, FAM9A, FAT2, FAT3, FBXL7, FBXO25, FDPS, FEV, FGD5, FGF10, FGF13, FGF14, FHOD3, FJX1, FLRT3, FNDC9, FOXA2, FRMPD4, FSTL1, FZD2, GABRB1, GABRE, GABRQ, GAD1, GAD2, GADL1, GAP43, GATA2, GATA3, GCH1, GCHFR, GCNT3, GLRA2, GLRX2, GNAS, GNG12, GNG2, GNG4, GON7, GPC3, GPC5, GPD1L, GPN1, GPR149, GPRASP3, GPX3, GRHL3, GRIA4, GRIP2, GRM7, GRM8, GRP, GSTP1, GSTT2, H2AP, HADHB, HCRTR1, HCRTR2, HMGCS1, HMX3, HOXA2, HOXA3, HOXA4, HOXB2, HOXB3, HS3ST2, HS3ST5, HS6ST2, HS6ST3, HTR1A, HTR1B, HTR1D, HTR5A, IHH, IL11, IL13RA1, IL17RD, INSIG1, IQCJ, IRX2, IRX4, ITLN1, KCNAB1, KCNC4, KCNE1, KCNK3, KCNN3, KCNQ5, KCNS3, KCTD8, KIT, KLB, KLF5, KLHL13, KLHL14, KRABD4, KRT19, KRT23, LAMP5, LBH, LDHAL6B, LIPT1, LMX1B, LNX1, LOC728392, LOXL1, LOXL2, LRRN1, LSG1, LSS, LUM, LYPD6, LYPD6B, MAGEE2, MAL2, MAOB, MAP1B, MARCHF4, MBOAT7, MCFD2, MEIS1, MEIS2, MFNG, MINAR1, MINAR2, MIS18BP1, MME, MMP16, MRAP, MSMO1, MTFR2, MVK, MYBPHL, MYLK2, MYO1A, MYO5B, MYOZ2, MYRIP, NANOS1, NARS2, NBL1, NCALD, NCAPG, NDNF, NDST4, NDUFA5, NEBL, NECAB2, NEUROD2, NGB, NIBAN2, NKAIN4, NKX6-1, NMB, NMBR, NOXO1, NPAS1, NPNT, NPY2R, NR1I2, NTN1, NTRK1, NUPR1, NWD2, NXPH1, NXPH2, NYAP2, ODAPH, OLFM2, OSBPL10, OTP, P4HA1, PALM2AKAP2, PAPPA, PAX2, PAX5, PBX3, PCBD1, PCDHA3, PCDHAC1, PCDHAC2, PCSK2, PCYOX1, PCYT1A, PDE3B, PDGFD, PDHA1, PDZRN4, PEBP4, PEG10, PEG3, PELI2, PENK, PGAP1, PHLDA1, PHLPP2, PKP1, PLCH1, PLD5, PLD6, PLIN4, PLPP5, PLPPR5, PLXNC1, PLXND1, PMP2, PNOC, PODNL1, PON3, PRDM5, PRDX6, PRL, PRSS12, PRSS23, PSD3, PTGES, PTPRM, PTS, PWWP3B, PYCR1, RALYL, RAPGEF5, RASA1, RASSF6, RCAN1, RCAN2, RCCD1, REEP1, RELN, REXO2, RGMB, RGS2, RGS8, RIMBP2, RIT2, RMDN3, RPAP3, RPS6KA3, RRAS2, SAMD11, SAMD3, SAMD4A, SARAF, SBSPON, SCARA3, SCD, SCG2, SCN3B, SCN9A, SEMA5A, SERGEF, SERTM1, SEZ6, SGSM1, SH2D1A, SHOX2, SHROOM3, SLC10A4, SLC12A3, SLC16A3, SLC17A8, SLC18A2, SLC25A21, SLC25A32, SLC30A3, SLC32A1, SLC36A4, SLC41A2, SLC5A12, SLC6A15, SLC6A5, SLCO3A1, SMYD3, SOD1, SORCS3, SOX14, SPMIP2, SPOCD1, SPTSSB, SRL, SRP14, SST, SSTR2, ST3GAL6, ST8SIA6, STAC, STARD4, STEAP1B, STK32A, STON1, STX12, SULF2, SUSD1, SYDE2, SYN2, SYT14, SYTL5, TAC1, TAC3, TACR3, TAF3, TAL1, TBC1D10A, TBC1D15, TCP11L1, TEX26, TFF3, TMEM114, TMEM132E, TMEM17, TMEM196, TMEM200A, TMEM87B, TMEM91, TMEM97, TMIE, TOX, TPH1, TPH2, TPM4, TRERF1, TRH, TRIM58, TRPV2, TSHR, TSPAN19, TSPYL2, UGDH, UNC5D, UNCX, USH1C, UTS2, VANGL2, VAT1, VIP, VSX2, VWC2L, WIPI1, WWTR1, YKT6, ZCCHC12, ZCCHC17, ZCCHC18, ZG16B, ZMAT2, ZNF264, ZNF735

Column: 13059_2016_1062_MOESM7_ESM.xlsx-Simple_Epithelial_Cells-Gene
Genes (490): ABCC3, ABHD11, ACTN1, ACTN4, ADGRG6, ADIRF, AGR2, AGR3, AGRN, AHCY, ALDH3B2, ALDH7A1, ANKEF1, ANXA2, ANXA3, ANXA4, ANXA9, AP1M2, APOA1, AREG, ARFIP2, ARHGAP12, ARHGAP8, ARHGEF16, ARHGEF5, ASS1, ATG101, ATP1A1, ATP1B1, ATP2C2, ATP7B, ATP9A, AZGP1, B3GNT3, B4GALT4, BAIAP2L1, BAMBI, BCAM, BICDL2, BIK, BSPRY, C11orf52, C19orf33, C1orf115, C9orf152, CA12, CACFD1, CACNG4, CAMK2N1, CAMSAP3, CANT1, CAPN1, CARD10, CASK, CASKIN2, CASP6, CBLC, CCND1, CCNO, CD151, CD24, CD2AP, CD9, CDC50B, CDCP1, CDH1, CDH17, CDH3, CDHR5, CDS1, CDX1, CDX2, CEACAM1, CEACAM5, CEACAM6, CELSR1, CEP170B, CFB, CGN, CHKA, CHMP4C, CKMT1B, CLDN2, CLDN3, CLDN4, CLDN7, CLIC3, CLN3, CLRN3, CNKSR1, CNNM4, COBL, COL18A1, COPB2, CORO2A, CRABP2, CRB3, CRIP2, CTBP2, CTNNA1, CTNND1, CTTN, CXADR, CYB561, CYP2S1, CYP3A7, CYSTM1, DCPH1, DDR1, DEGS2, DHRS2, DLG3, DLG5, DMBT1, DNAJC22, DPP3, DSC2, DSG2, DSP, DSTN, DUSP16, EEIG1, EFNA1, EFNA4, EHF, EIF6, ELAPOR1, ELF3, ELMO3, EMP2, EPB41L4B, EPCAM, EPHA1, EPHA2, EPHB4, EPN3, EPPK1, EPS8L1, EPS8L2, ERBB2, ERBB3, ESR1, ESRP1, EVPL, EXPH5, F11R, F12, F2RL1, FAM110C, FAM174B, FAM3D, FAT1, FBP1, FCGBP, FGFR4, FGG, FKBP4, FLNB, FMO5, FNBP1L, FOXA1, FOXA2, FOXA3, FOXQ1, FRK, FXYD3, FZD5, FZD6, GALNT3, GDF15, GFPT1, GFUS, GIPC1, GIPC2, GJB2, GJB3, GNA11, GOLGA5, GOLGB1, GOLM1, GOLPH3L, GOLT1A, GPRC5A, GPRC5C, GPX2, GRB7, GRHL2, GSE1, GSTM3, GTF2IRD1, GUCY2C, H1-0, HDHD3, HES1, HGD, HID1, HOOK1, HOOK2, HPGD, HPN, HSD17B2, HTATIP2, ICA1, IGFBP4, IGSF3, IL13RA1, INAVA, INHBB, IQCK, IRF6, ITGA3, ITGB4, ITGB5, JUP, KCNK1, KCTD3, KDELR1, KDELR2, KDF1, KLF5, KRT15, KRT18, KRT19, KRT20, KRT7, KRT80, KRTCAP3, LAD1, LAMA3, LAMA5, LAMB3, LAMC2, LAPTM4B, LGALS3, LGALS3BP, LGALS4, LGR4, LLGL2, LMNA, LNX2, LRATD2, LRRC1, LRRC8E, LSR, LTBR, MACROD1, MAL2, MALL, MANSC1, MAP7, MARVELD3, MBTPS1, MDK, METTL26, MEX3D, MGAT4B, MICALL2, MISP, MLPH, MMP15, MMP7, MNX1, MOCOS, MORC4, MPZL1, MPZL2, MSLN, MST1R, MSX2, MUC1, MUC13, MYH14, MYL12B, MYO1B, MYO1C, MYO1D, MYO5B, MYO5C, MYO6, MYOF, NANS, NAT1, NCKAP1, NEBL, NECTIN2, NELFCD, NET1, NHERF1, NHSL3, NIPSNAP1, NOL3, NPDC1, NQO1, NR2F6, OCLN, ODR4, ORMDL2, OVOL2, PAIP1, PAK4, PAPSS2, PARD3, PARD6B, PATJ, PAWR, PBX1, PCBD1, PDXDC1, PERP, PGCKA1, PGRMC1, PHLDA2, PIERCE1, PIGR, PIP4K2C, PITX1, PKP2, PKP3, PLEK2, PLEKHA6, PLEKHA7, PLEKHG6, PLET1, PLK2, PLOD2, PLPP2, PLS1, PLXNB1, PLXNB2, PMEPA1, PMM2, PNPO, POR, PPDPF, PPIC, PPL, PPM1H, PPP1R13L, PPP1R16A, PRKCI, PRKCZ, PRLR, PROM1, PROM2, PRR15L, PRRG2, PRSS22, PRSS8, PSCA, PTK2, PTK6, PTPN3, PTPRF, PTPRK, RAB11FIP1, RAB17, RAB25, RASEF, RASSF7, RBM47, RBPMS, RHBDF1, RHOD, RHPN2, RIPK4, RNPEP, S100A10, S100A11, S100A13, S100A14, S100P, SACK1B, SACK1H, SCNN1A, SCUBE2, SDC1, SDC4, SEC23B, SELENBP1, SEMA3C, SEMA3F, SERPINA3, SFN, SGPL1, SH2D3A, SH3BGRL2, SH3BP4, SH3D19, SH3YL1, SHB, SHROOM3, SHTN1, SLC22A23, SLC22A5, SLC25A10, SLC27A2, SLC2A10, SLC2A4RG, SLC35A2, SLC35A3, SLC39A4, SLC44A4, SLC4A2, SLC52A2, SLC67A1, SMAGP, SMPDL3B, SNX7, SOX13, SOX9, SPDEF, SPINK1, SPINT1, SPINT2, SPR, SREBF1, SSH3, ST14, STAP2, STARD10, STX3, STXBP2, SULT1A1, SULT1A2, SULT2B1, SYNE4, SYNGR2, SYTL2, TACSTD2, TEAD3, TFAP2C, TFCP2L1, TFF1, TFF3, TGFA, TGIF1, THEM6, TINAGL1, TJP1, TJP3, TM9SF1, TMBIM6, TMC4, TMC5, TMEM125, TMEM139, TMEM176B, TMEM184A, TMEM45B, TMEM54, TMPRSS2, TMPRSS4, TNFRSF12A, TNK1, TOM1L1, TOX3, TPBG, TPD52, TPD52L1, TPM1, TRIM15, TSC22D1, TSKU, TSPAN1, TSPAN13, TSPAN15, TSPAN8, TST, TTC39A, TUBD1, TUFT1, TWF1, UGDH, UGT2B10, VAMP8, VANGL1, VIL1, VPS37C, VSIG10, VWA1, WFDC2, WWC1, WWP1, XBP1, YAP1, YES1, YIPF6, ZFYVE21, ZNF165, ZNF217

Column: 13059_2016_1062_MOESM7_ESM.xlsx-Skeletal_Muscle_Cells-Gene
Genes (486): AAMDC, ABCC9, ABRA, ACADS, ACHE, ACO2, ACTA1, ACTC1, ACTL7A, ACTN2, ACTN3, ACYP2, ADCY2, ADPRHL1, ADRB2, ADSL, ADSS1, AGBL1, AGL, AIMP2, AK1, ALDOA, ALPK3, AMOT, AMPD1, ANAPC5, ANK1, ANKRD2, ANKRD23, APOBEC2, ARIH1, ARIH2, ARPP19, ART1, ART3, ASB10, ASB2, ASB5, ASB8, ASNSD1, ATF4, ATL2, ATP1A2, ATP1B4, ATP2A1, B3GALNT2, BCL6, BIN1, BLCAP, BTBD1, C10orf71, CA3, CAB39, CACNA1S, CACNA2D1, CACNB1, CACNG1, CACNG6, CAMK2A, CAMK2B, CAND2, CAP2, CAPN3, CASQ1, CASQ2, CAV3, CAVIN4, CBFB, CCDC28B, CCDC69, CCNG1, CDH15, CDV3, CFAP46, CFD, CFL2, CHRNA1, CHRNB1, CHRND, CHRNG, CHTOP, CIB2, CKM, CKMT2, CLCN1, CLIC5, CLIP1, CLTCL1, CMYA5, CNBP, CNKSR1, COL4A3, COPS3, COPS4, COQ8A, COX6A2, COX7A1, CPEB3, CRAT, CSDE1, CSRP3, CTDNEP1, CUL3, CUL4A, CUL5, CUTC, CYB5R1, DCAF6, DDN, DEPTOR, DES, DHRS7B, DHRS7C, DLAT, DLD, DMPK, DNAJB5, DNAJB6, DNASE1L1, DUSP26, DVL1, DYRK1A, DYRK1B, DYSF, E2F8, ECPAS, EEF1A2, EEPD1, EGF, EHBP1L1, EIF3J, EMC6, ENDOG, ENO3, ENTREP1, EPM2A, ERVW-1, FASTK, FBP2, FBXO40, FEM1A, FGF6, FHL1, FHL3, FHOD1, FILIP1, FILIP1L, FKBP3, FLII, FLNC, FNDC5, FOXN3, FSD2, FXR1, FXYD1, FYCO1, FZD9, GAMT, GHR, GMPR, GPC1, GPD1, GYG1, GYS1, HDAC4, HERC1, HIF1AN, HIGD2A, HIKESHI, HJV, HMCN2, HOXA10, HRC, HSPB2, HSPB3, HSPB6, HSPB7, HSPB8, HTATSF1, IBTK, IFRD2, IGFBP6, IL17B, ILRUN, IP6K3, ITGA7, ITGB1BP2, ITIH4, ITM2A, JPH2, KBTBD12, KCMF1, KCNA7, KCNJ12, KCNQ4, KEAP1, KERA, KIF1C, KLF10, KLHL21, KLHL34, KLHL40, KLHL41, KPNA1, KPNA3, KPNA4, KTN1, LDB3, LMCD1, LMOD3, LRRC2, LRRC20, LRRC39, LSP1, MACROD1, MAP2K3, MAP2K6, MAP4, MAPK12, MAST2, MB, MBNL1, MDH2, MEF2C, MEF2D, MEOX2, METTL22, MFAP5, MKNK2, MLIP, MMADHC, MN1, MORC3, MSS51, MSTN, MUSK, MUSTN1, MYADML2, MYBPC1, MYBPC2, MYBPH, MYF5, MYF6, MYH1, MYH13, MYH2, MYH3, MYH4, MYH7, MYH7B, MYH8, MYL1, MYL10, MYL11, MYL12A, MYL2, MYL3, MYL4, MYL5, MYL6B, MYLK2, MYLK4, MYO18B, MYOC, MYOD1, MYOG, MYOM1, MYOM2, MYOM3, MYORG, MYOT, MYOZ1, MYOZ2, MYOZ3, NAA50, NDRG2, NDUFS4, NDUFS7, NEB, NEDD4, NEURL1, NEUROG1, NFE2L1, NIPSNAP2, NIPSNAP3B, NMRK2, NRAP, NRDC, OBSCN, OPTN, OSBPL7, P2RX6, P2RY2, PABPC4, PACSIN3, PADI2, PAIP2B, PALMD, PCNT, PDE4DIP, PDGFRL, PDK2, PDLIM3, PDLIM7, PFKFB1, PFKM, PGAM2, PGM1, PHKA1, PHKB, PHKG1, PHLDA3, PHTF2, PITX2, PITX3, PKIA, PKNOX2, PLA2G4C, PLAAT1, PLEC, PLN, PLPP7, POPDC3, PPDPFL, PPM1B, PPP1CB, PPP1R1A, PPP1R2, PPP1R27, PPP1R3A, PPP1R3C, PPP2R3A, PPP2R3B, PPP3CB, PRH1, PRKAG3, PRKCQ, PRMT1, PRPH2, PSMD4, PSMD7, PTP4A2, PTP4A3, PVALB, PYGM, RAD23A, RAPSN, RBFOX1, RBM24, RBM38, RHOBTB1, RIOK3, RNF123, RPL3L, RPLP1, RRAD, RRAGD, RTN2, RTN4, RWDD2B, RXRG, RYR1, SAMM50, SAR1B, SCN1B, SCN4A, SEMA6C, SERBP1, SGCA, SGCD, SGCG, SGF29, SH3BGR, SH3GLB1, SIM1, SIM2, SIRT2, SIX1, SIX2, SIX4, SLC25A12, SLC25A34, SLC25A4, SLC29A2, SLC37A4, SLCO5A1, SLN, SMAD3, SMCO1, SMPX, SMTNL1, SMTNL2, SMYD1, SNRNP35, SNTA1, SOS2, SPAG7, SPTB, SRL, SRPK3, SSPN, STAC3, STBD1, STIM1, STK25, STRN3, SUCLA2, SVIL, SYNC, SYNM, SYNPO2L, SYPL1, SYPL2, SYT8, TACC2, TAL2, TBX1, TBX15, TCAP, TCEA3, TEAD4, TESK1, TGFB3, THBS4, TMEM11, TMEM182, TMEM38A, TMEM38B, TMOD1, TMOD4, TNKS2, TNMD, TNNC1, TNNC2, TNNI1, TNNI2, TNNT1, TNXB, TOM1, TP63, TPM2, TPM3, TRDN, TRIM54, TRIM63, TRIM7, TRIM72, TRIP10, TSPAN8, TTN, TXLNB, UBAC1, UBAP2, UBE2B, UBE2D1, UBE2D4, UBE2G1, UBR3, UCKL1, UCP3, UFSP2, UGP2, UNC45B, UQCR10, USO1, USP13, USP15, USP2, USP24, USP25, USP38, USP6, UTP11, VAMP5, VDAC1, VDAC3, VGLL2, WBP4, WDR62, XIRP1, XIRP2, XPO4, YBX3, ZFAND6, ZNF106, ZNF556
